Paper: PMC12881642
Source: Rummagene, which extracts columns of genes from supplementary tables. Genes are given as human symbols even where the study used another organism, and not in the table's order.

Column: 41598_2026_Article_35273.nxml-Table_3-Gene
Genes (15): OR51Q1, KRTAP24-1, ONECUT3, TEX13A, GSC2, BHLHE23, UCN3, DEFB119, VN1R4, UGT1A10, AMTN, SPMIP9, OR51I2, HELT, COL22A1
